Paper: PMC12564054
Gene lists read by software from the paper's tables and supplementary files (Rummagene). Names were converted to human gene symbols, whatever the organism studied; row order is not kept.

Column: genes-16-01221.nxml-Table_3-Gene
Genes (7): CCND1 CCND2 CDK6 CDK7 CDKN1A E2F1 ELL2

Column: genes-16-01221.nxml-Table_4-Gene
Genes (6): BCL2A1 BIRC3 CFLAR TNFAIP3 TNFSF10 XIAP

Column: genes-16-01221.nxml-Table_10-Gene
Genes (6): ALCAM DPYSL2 FN1 MMP7 MMP9 TIMP1
